Source: Rummagene, which extracts columns of genes from supplementary tables. Genes are given as human symbols even where the study used another organism, and not in the table's order.

Genes (7): SLC9A1, SLC4A2, SLC4A7, SLC4A3, SLC16A7, SLC4A1, SLC4A8
Column: RA-008-C8RA02095G.nxml--Name
Caption: carbonic anhydrase enzymes (CA2, CA9 and CA12). More relevant pH regulators are listed in **Table 2**  The summary of some major pH regulators in cancer cells and their main functions in manipulating the ratio of extracellular pH and intracellular pH in tumour cellsSLC4A1SLC4A2SLC4A3SLC4A7SLC4A8SLC9A1MCT1MCT2MCT3MCT4V-ATPase

Paper: PMC9081285
